Paper: PMC9516016
Gene lists read by software from the paper's tables and supplementary files (Rummagene). Names were converted to human gene symbols, whatever the organism studied; row order is not kept.

Column: jcav13p3378.nxml--Description
Caption: Table **5**  Correlation analysis between CCDC6 expression and related markers of immune cells using TIMER databaseCorCD8+ T cellCD8BCD45 (PTPRC)T cell (general)CD3ECD2B cellCD79ACD27CD20 (MS4A1)MonocyteCD86CD115 (CSF1R)TAMCD68IL10M1 MacrophageCD80IRF5IL6PTGS2CD64 (FCGR1A)M2 MacrophageCD206 (MRC1)VSIG4MS4A4ANeutrophilsCD11b (ITGAM)CCR7CD15 (FUT4)Natural killer cellKIR2DL3KIR2DL4KIR3DL1KIR3DL2KIR3DL3CD56 (NCAM1)CD335 (NCR1)Dendritic cellHLA-DPB1HLA-DQB1HLA-DRAHLA-DPA1BDCA-3 (CD141) (THBD)BDCA-4 (NRP1)CD123 (IL3RA)CD11c (ITGAX)Th1STAT4STAT1TNFIFNGTh2STAT6IL13STAT5ATfhIL21Th17IL17ATregCD25 (IL2RA, ISG20)CCR8STAT5BTGFB1Exhausted T cellCTLA4LAG3TIM-3 (HAVCR2)CXCL13LAYNResting TregIL2RAEffector Treg T-cellTNFRSF9Effector T-cellFGFBP2FCGR3ANaïve T-cellSELLEffector memory T-cellGZMKGZMAResident memory T-cellCXCR6MYADMGeneral memory T-cellIL7R
Genes (51): CCR7, CCR8, CD2, CD27, CD3E, CD68, CD79A, CD80, CD86, CD8B, CTLA4, CXCL13, CXCR6, FCGR3A, FGFBP2, GZMA, GZMK, HLA-DPA1, HLA-DPB1, HLA-DQB1, HLA-DRA, IFNG, IL10, IL13, IL17A, IL21, IL2RA, IL6, IL7R, IRF5, KIR2DL3, KIR2DL4, KIR3DL1, KIR3DL2, KIR3DL3, LAG3, LAYN, MS4A4A, MYADM, PTGS2, SELL, STAT1, STAT4, STAT5A, STAT5B, STAT6, STIM1, TGFB1, TNF, TNFRSF9, VSIG4
